Source: Rummagene, which extracts columns of genes from supplementary tables. Genes are given as human symbols even where the study used another organism, and not in the table's order.

Genes (15): ALDH1A2 ATP5F1B COX5B MT-ATP6 MT-ATP8 MT-CO1 MT-CO2 MT-CO3 MT-CYB MT-ND1 MT-ND2 MT-ND3 MT-ND4 MT-ND4L MT-ND6
Column: ciw482.nxml--Gene
Caption: high rates of adverse events in the treatment of tuberculosis, we used the day **2**  Coefficient of Determination for Concentration Versus RNA Read in an Inhibitory Model for Mitochondrial DysfunctionND1ND2ND3ND4ND4LND6CYTBCOX1COX2COX3COX5BATP5BATP6ATP8ALDH1A2

Paper: PMC5064157
